Paper: PMC7299532
Source: Rummagene, which extracts columns of genes from supplementary tables. Genes are given as human symbols even where the study used another organism, and not in the table's order.

Column: oncotarget-11-2302.nxml--Gene_Symbol; oncotarget-11-2302.nxml--Gene_Symbol_1
Caption: 1.5 or greater fold difference in expression between the groups with FDR ≤ 0.01 (**Table 2**)  Differentially expressed genes in the training set–22 genes in the training set were differentially expressed, which was defined as fold-change > 1.5 and FDR ≤ 0.01OGNDESCD300LGC8GOVGP1SLC2A3CDH16FAM196ALDB3MMEMYH11NBLA00301TFPI2KCNAB1MATN4ABCB11BIRC3FXYD1BIRC2MICBPHYHIPLCNN1
Genes (21): LDB3, OGN, TFPI2, MME, FXYD1, BIRC2, MATN4, OVGP1, BIRC3, PHYHIPL, C8G, ABCB11, CDH16, MYH11, SLC2A3, KCNAB1, DES, CD300LG, MICB, CNN1, INSYN2A
